Paper: PMC12894416
Gene lists read by software from the paper's tables and supplementary files (Rummagene). Names were converted to human gene symbols, whatever the organism studied; row order is not kept.

Column: DataSheet2.xlsx-Supplementary_Figure_4B-supplementary_figure_4B
Genes (958): A2M, ABCB1, ABCD2, ABI3, ABI3BP, ACAP1, ACKR1, ACP5, ACTL6A, ACVRL1, ACY3, ADAM19, ADAM8, ADAMDEC1, ADAMTS15, ADAP2, ADGRE1, ADGRE2, ADGRE5, ADGRG5, ADNP, ADORA2A, ADORA3, ADRB2, AGAP2, AIF1, AIM2, AIRIM, AKNA, ALOX5, ALOX5AP, AMPD1, ANKRD22, AOAH, APBB1IP, APOBEC3D, APOBEC3G, APOBEC3H, APOBR, APOC1, APOC2, APOC4, APOE, APOL1, APOL2, APOL3, AQP9, ARAP1, ARHGAP11B, ARHGAP15, ARHGAP25, ARHGAP28, ARHGAP30, ARHGAP45, ARHGAP9, ARHGDIB, ARHGEF1, ARHGEF15, ARHGEF6, ARL11, ARMC1, ARPC3, ARRB1, ARRB2, ARRDC5, ASB2, ASGR2, ASPM, ASPN, ATP2A3, ATP8B3, ATP8B4, AURKC, AXL, B2M, BARD1, BATF, BATF2, BCL11B, BCL2A1, BCL2L14, BEND3, BHLHE22, BIN2, BIRC3, BLK, BORCS6, BST1, BTK, BTLA, BTN3A2, BTNL8, C1QA, C1QB, C1QC, C1S, C2, C3AR1, C5AR1, CACNA2D4, CALHM6, CAND1, CAPN11, CARD11, CARD16, CARD9, CARMIL2, CASP1, CASP5, CATSPER1, CBFA2T3, CBR3, CCDC6, CCDC69, CCDC88B, CCL14, CCL17, CCL19, CCL2, CCL21, CCL22, CCL23, CCL25, CCL3, CCL3L1, CCL4, CCL4L1, CCL5, CCND2, CCR1, CCR2, CCR4, CCR5, CCR6, CCR7, CCRL2, CD14, CD163, CD180, CD19, CD1A, CD1B, CD1C, CD1D, CD1E, CD2, CD200R1, CD209, CD226, CD244, CD247, CD27, CD28, CD300A, CD300C, CD300LB, CD300LF, CD33, CD37, CD38, CD3D, CD3E, CD3G, CD4, CD40LG, CD48, CD5, CD52, CD53, CD6, CD68, CD69, CD7, CD70, CD72, CD74, CD79A, CD79B, CD80, CD84, CD86, CD8A, CD8B, CD96, CDC23, CDC42EP5, CDPF1, CEACAM21, CEACAM3, CEACAM4, CEBPE, CENPF, CENPL, CEP85, CFD, CFP, CHI3L2, CHIT1, CIITA, CIMAP1B, CKLF, CLDN5, CLEC10A, CLEC11A, CLEC12A, CLEC14A, CLEC2B, CLEC4A, CLEC4D, CLEC4E, CLEC5A, CLEC6A, CLEC7A, CLEC9A, CLECL1, CLIC2, CMKLR1, CMTM2, CNRIP1, CORO1A, CORO7, COX7A1, CPA5, CPT1B, CR1, CREB3L3, CRTAM, CSF1R, CSF2RA, CSF2RB, CSF3R, CSNK2A3, CST2, CST7, CSTA, CTLA4, CTRL, CTSK, CTSS, CTSW, CXCL10, CXCL11, CXCL13, CXCL9, CXCR3, CXCR5, CXCR6, CYBA, CYBB, CYLD, CYP4F22, CYSLTR1, CYTH4, CYTIP, DAAM2, DCANP1, DCSTAMP, DEF6, DENND1C, DENND3, DERL3, DHH, DHRS9, DHX9, DLG1, DNAJC5B, DNASE1L3, DOCK10, DOCK2, DOK2, DOK3, DPEP1, DPEP2, DPT, DPYD, DRAM1, DVL3, EBI3, ECSCR, EDF1, EFHD2, EFNA3, EMB, EMC1, EMP3, ENG, ENKD1, EOMES, EPB41L3, ESM1, ESPL1, ETV7, EVA1B, EVI2A, EVI2B, F5, FAM167B, FAM78A, FASLG, FBP1, FBXW5, FCER1G, FCER2, FCGR1A, FCGR2A, FCGR2B, FCGR2C, FCGR3A, FCGR3B, FCMR, FCN1, FCRL1, FCRL2, FCRL3, FCRL4, FCRL5, FCRL6, FCRLA, FERMT3, FFAR2, FGD2, FGD3, FGL2, FGR, FKBP11, FKBP9, FLI1, FLT3, FLT3LG, FLVCR2, FMNL1, FOLR2, FOXI3, FOXP3, FOXS1, FPR1, FPR2, FPR3, FTL, FUT7, FXYD2, FXYD5, FYB1, G2E3, GAB3, GABRQ, GAL3ST4, GAPT, GATAD2B, GBP2, GBP4, GBP5, GCSAM, GFI1, GGT5, GIMAP1, GIMAP2, GIMAP4, GIMAP5, GIMAP6, GIMAP7, GIMAP8, GJD3, GK, GLI1, GLIPR1, GMCL1, GMFG, GNA15, GNAI2, GNG2, GNGT2, GNLY, GPA33, GPBAR1, GPR132, GPR171, GPR174, GPR18, GPR183, GPR25, GPR34, GPR55, GPR65, GPR68, GPR82, GPR84, GPSM2, GPSM3, GRAP, GRAP2, GSK3B, GSTO1, GYPC, GZMA, GZMB, GZMH, GZMK, GZMM, HAAO, HAMP, HAVCR2, HBS1L, HCK, HCLS1, HCST, HDAC10, HIC1, HK3, HLA-A, HLA-B, HLA-DMA, HLA-DOA, HLA-DPA1, HLA-DPB1, HLA-DQA1, HLA-DQA2, HLA-DQB1, HLA-DQB2, HLA-DRA, HLA-DRB1, HLA-DRB5, HLA-E, HLA-F, HNMT, HPGDS, HTRA3, HTRA4, HVCN1, ICAM2, ICAM3, ICAM4, ICE1, ICOS, IFFO1, IFNG, IGFLR1, IGSF3, IGSF6, IGSF9, IKZF1, IL10RA, IL12B, IL12RB1, IL15, IL15RA, IL16, IL18, IL18BP, IL18RAP, IL1B, IL21R, IL27, IL2RA, IL2RB, IL2RG, IL32, IL34, IL3RA, IL4R, INPP5D, INPP5K, IPO9, IRAG1, IRAG2, IRF1, IRF4, IRF8, ITGAD, ITGAE, ITGAL, ITGAM, ITGAX, ITGB2, ITGB7, ITIH3, ITK, ITM2A, JADE3, JAK3, JAKMIP1, JARID2, JCHAIN, KANK3, KCNA3, KCNAB2, KCNJ10, KCNK6, KCNMB1, KIAA0513, KIAA0930, KIAA1217, KIAA1755, KIF14, KIR2DL4, KIR3DL2, KLF2, KLHL24, KLHL6, KLRB1, KLRC1, KLRC2, KLRC3, KLRC4, KLRD1, KLRK1, KMO, KYNU, L2HGDH, LAG3, LAIR1, LAIR2, LAPTM5, LAT, LAT2, LAX1, LCAT, LCK, LCP1, LCP2, LDLRAD3, LENG9, LGALS2, LGALS9C, LILRA1, LILRA2, LILRA4, LILRA5, LILRA6, LILRB1, LILRB2, LILRB3, LILRB4, LILRB5, LIME1, LPAR5, LPXN, LRRC25, LRRK2, LSP1, LST1, LTA, LTB, LY6G5C, LY86, LY9, LY96, LYL1, LYSMD2, LYZ, MAP4K1, MAPK4, MARCHF1, MARCHF2, MARCO, MATK, MCEMP1, MCM8, MDFIC, MEF2C, MEFV, MEI1, MEX3A, MFNG, MFSD12, MICAL1, MICALL2, MILR1, MLKL, MMP25, MMP28, MMP9, MNDA, MOB2, MOB3A, MPEG1, MRC1, MRPL41, MS4A1, MS4A14, MS4A4A, MS4A6A, MS4A7, MSC, MSH2, MSR1, MTBP, MTIF3, MTPAP, MUC12, MUSTN1, MYBPC3, MYO1A, MYO1F, MYO1G, MYO7A, MZB1, NANS, NCF1, NCF2, NCF4, NCKAP1L, NCR3, NDN, NECAP2, NEURL3, NFAM1, NFKBIE, NFYA, NIBAN3, NINJ1, NKG7, NLRC3, NLRC4, NLRP3, NME3, NME8, NNMT, NOD2, NONO, NPL, NR1H3, NUB1, NUDT18, NUGGC, NUP155, OLFML2B, OLR1, OPA1, OPRK1, OSBP2, OSCAR, OSM, OTOA, OXSR1, P2RX1, P2RX7, P2RY10, P2RY12, P2RY13, P2RY14, P2RY6, P2RY8, PARP15, PARVG, PATL2, PCED1B, PCYOX1, PDCD1, PDCD1LG2, PEAK3, PECAM1, PHF11, PHF20, PHF6, PIK3AP1, PIK3CD, PIK3CG, PIK3R5, PIK3R6, PILRA, PIM2, PKD2L1, PKIB, PLA2G2D, PLA2G4C, PLAAT4, PLAC8, PLAGL2, PLCB2, PLD4, PLEK, PLEKHO2, PLK3, POGK, POLD4, POPDC2, POU2AF1, POU2F2, PPP1R16B, PPP2R3A, PRAM1, PRDM8, PRF1, PRKCB, PRKDC, PROCR, PRR11, PSMB10, PSMB9, PSME2, PSTPIP1, PTCRA, PTGDR, PTGDS, PTGIR, PTK2B, PTPN18, PTPN22, PTPN6, PTPN7, PTPRC, PTPRCAP, PTPRG, PVRIG, PYCARD, PYHIN1, RAB20, RAB31, RAB33A, RAB37, RAB4B, RAC2, RACGAP1, RAD18, RAD21, RAMP1, RAMP3, RARRES2, RASAL3, RASGRP2, RASGRP3, RASGRP4, RASL12, RASSF4, RASSF5, RCSD1, REM1, RETN, RFTN1, RGL4, RGS1, RGS18, RGS2, RHOG, RHOH, RILPL2, RIN3, RIPOR2, RNASE2, RNASE6, RNASEK, RNF166, RNF41, RNMT, RPRD1B, RPRD2, RRAD, RTP5, RUBCNL, S100B, S1PR4, SACK1D, SAMD3, SAMD4B, SAMSN1, SASH3, SCARF1, SCIMP, SCML4, SCO2, SCUBE3, SDS, SECTM1, SELL, SELP, SELPLG, SEPHS1, SEPTIN1, SEPTIN3, SERPINA1, SERPINF2, SERTAD2, SFRP4, SH2D1A, SH2D3C, SH3BGRL3, SHISAL2A, SIGLEC1, SIGLEC10, SIGLEC11, SIGLEC12, SIGLEC14, SIGLEC16, SIGLEC5, SIGLEC7, SIGLEC8, SIGLEC9, SIKE1, SIRPB2, SIRPG, SIT1, SKAP1, SKP2, SLA, SLA2, SLAMF1, SLAMF6, SLAMF7, SLAMF8, SLC11A1, SLC15A3, SLC2A3, SLC2A5, SLC31A2, SLC37A2, SLC7A7, SLC9A9, SLCO2B1, SLFN12L, SMARCC1, SMC4, SMC6, SMIM13, SMPDL3A, SNAI3, SNX20, SOCS1, SOWAHD, SP140, SPATC1, SPI1, SPIB, SPN, SPNS3, SQOR, STAB1, STAC3, STAP1, STAT4, STAT5A, STK10, STX11, SYNE3, TAGAP, TANGO2, TARP, TASL, TBC1D10C, TBX21, TBXAS1, TCF7L1, TCIRG1, TCL1A, TERF1, TESPA1, TET3, TFEC, TGFB1, THEMIS, THNSL1, TIFAB, TIGIT, TIPE2, TLR10, TLR2, TLR4, TLR7, TLR8, TM6SF1, TM9SF4, TMC8, TMED4, TMEFF1, TMEM119, TMEM140, TMEM150B, TMEM156, TMEM176B, TMEM208, TMEM219, TMEM38A, TMEM52B, TMEM71, TMIGD2, TNFAIP8, TNFRSF13B, TNFRSF14, TNFRSF17, TNFRSF1B, TNFRSF4, TNFRSF6B, TNFRSF8, TNFRSF9, TNFSF12, TNFSF12-TNFSF13, TNFSF13B, TNFSF8, TNIP1, TNIP3, TNNI2, TNXB, TOP2A, TOP2B, TOPBP1, TOR1AIP2, TPSAB1, TPSB2, TRADD, TRAF1, TRAF2, TRAF3IP3, TRAT1, TREM2, TRPM2, TRPV2, TSPAN32, TTC24, TTI1, TTK, TVP23A, TYMP, TYROBP, UBAP2, UBAP2L, UBASH3A, UBD, UBE4B, UBR5, UPB1, USP1, USP39, VAMP5, VAV1, VCAM1, VENTX, VIPR2, VMO1, VNN2, VPS9D1, VSIG4, VSIR, WAS, WDFY4, WDR81, WIPF1, WIZ, WNK3, WNT2, XCL2, XPO1, XPOT, YEATS2, ZAP70, ZBP1, ZBTB32, ZBTB39, ZC3H12D, ZEB2, ZFP64, ZFYVE9, ZMYM3, ZMYND15, ZNF524, ZNF623, ZNF683, ZNF80, ZNF831
